Paper: PMC8605132
Gene lists read by software from the paper's tables and supplementary files (Rummagene). Names were converted to human gene symbols, whatever the organism studied; row order is not kept.

Column: JCLA-35-e24022-s002.csv--Unnamed_0
Caption: Table S2  Click here for additional data file
Genes (1090): A2ML1, ABCA4, ABCC2, ABCC8, ABTB3, ACAN, ACTBL2, ACTC1, ACTG2, ACTL8, ACVR1C, ADAM19, ADAM23, ADAM7, ADAMTS12, ADAMTS15, ADAMTS4, ADAMTS5, ADCY1, ADGRF4, ADGRG2, ADGRG4, ADGRG7, ADGRL3, ADGRV1, ADH1C, ADRA1D, AFAP1L2, AFP, AGR3, AIM2, AKR1B10, AKR1B15, AKR1D1, ALDH1L2, ALDH3B2, ALDOB, ALK, ALOX15B, ALOXE3, ALX1, AMPH, ANGPT2, ANGPTL3, ANGPTL4, ANKRD30B, ANKRD34B, ANO1, ANO2, ANO4, ANXA10, ANXA8, ANXA8L1, APCDD1L, APCS, APLNR, APLP1, AQP2, ARAP3, ARHGEF4, ARK2C, ARL14, ARL9, ARTN, ARX, ASPHD2, ASPM, ASPN, ASPNAT, ASTN1, ATG9B, ATP10B, ATP1A3, AURKB, AVPR1A, AVPR2, B3GNT4, B4GALNT1, B4GALNT3, B4GALNT4, BACH2, BARX1, BCL2L14, BEND4, BIRC5, BLK, BMP3, BMPR1B, BPIFB1, BRINP2, BRS3, BRSK2, BSND, BTN1A1, BUB1, BUB1B, C14orf180, C1QL1, C1QL2, C20orf141, C20orf203, C2CD4A, C5, C5orf46, C8G, C9orf152, C9orf57, CA10, CA12, CA4, CA8, CA9, CACNA1B, CACNA1E, CACNA1G, CACNA1H, CACNG4, CADM2, CALB1, CALML3, CAMK2N2, CAMKV, CAPN14, CAPN8, CAPNS2, CAPS, CARMIL2, CBX2, CCL18, CCL19, CCL20, CCL21, CCL24, CCN5, CCNB2, CCNJL, CCR10, CCR8, CD19, CD1A, CD248, CD5L, CD79A, CD79B, CDC20, CDCA2, CDH12, CDH17, CDH20, CDH3, CDK1, CEACAM19, CEACAM6, CEACAM7, CEL, CENPE, CENPF, CENPI, CEP55, CERCAM, CFD, CHAC1, CHGA, CHMP1B, CHP2, CHRM1, CHRM3, CHRNA1, CHRNA5, CHRNB4, CHST2, CHST6, CHST8, CILP2, CKAP2L, CLCA2, CLDN11, CLDN19, CLDN8, CLEC2L, CLNK, CMA1, CNGB1, CNGB3, CNKSR1, CNKSR2, CNR2, CNTN5, CNTNAP2, COL10A1, COL11A1, COL1A1, COL22A1, COL24A1, COL2A1, COL3A1, COL4A6, COL5A1, COL5A2, COL5A3, COL6A3, COL7A1, COLGALT2, COMP, COX4I2, COXFA4L2, CP, CPA4, CPB2, CPLX2, CPT1C, CR2, CRABP1, CRABP2, CRACD, CREB3L1, CREB3L3, CRH, CRIPTO, CRIPTO3, CRLF1, CRNN, CRP, CRYAA, CRYBB3, CRYBG2, CSAG3, CSMD2, CSPG4, CSPG5, CT55, CTLA4, CTNNA2, CTRB2, CTSE, CTSG, CTSK, CXCL10, CXCL11, CXCL13, CXCL17, CXCL9, CXCR3, CXCR5, CXXC4, CYP1A1, CYP26A1, CYP26C1, CYP2B6, CYP2C18, CYP2J2, CYP4B1, CYP4F11, CYP4F2, CYP4F22, CYP4F3, CYP4F8, CYSLTR2, DACH1, DACH2, DAPL1, DCAF12L2, DCLK3, DEFB125, DEPDC1, DEPDC1B, DES, DGAT2, DGKI, DHRS2, DIO3, DIPK1B, DISP3, DKK2, DKK4, DLGAP3, DLGAP5, DLK2, DLL1, DLL3, DLX2, DLX5, DLX6, DMBX1, DMRT1, DMRT2, DMRT3, DMRTA2, DMRTC1, DNAH11, DNAH5, DNASE2B, DNTT, DOC2B, DPP10, DPT, DPYSL4, DPYSL5, DQX1, DRAXIN, DRD1, DRP2, DTL, DUSP4, E2F7, EBF1, EBF2, EBF3, EFS, EGFL6, EHF, ELAPOR1, ELF5, ELN, ELSPBP1, EMILIN3, EN1, ENTPD3, EPB41L4B, EPHA10, EPHA3, EPHA5, EPHB1, EPHB3, EPHX4, EPN3, EPS8L3, ERBB4, ERN2, ESM1, ETV4, EXO1, EYA4, F2RL2, F3, FABP1, FABP6, FABP7, FAM151A, FAM162B, FAM163A, FAM171B, FAM174B, FAM178B, FAM25A, FAM3B, FAT2, FAT3, FATE1, FBN3, FBXW10B, FCER2, FCGR2B, FCRL1, FCRL3, FCRLA, FDCSP, FETUB, FGB, FGF5, FGG, FHL5, FIBCD1, FLRT2, FLT4, FMN2, FN1, FNDC1, FOLR2, FOXA1, FOXA2, FOXD1, FOXE1, FOXF2, FOXG1, FOXI1, FOXL2, FOXL2NB, FOXP3, FOXS1, FRMPD4, FSTL5, FXYD3, FXYD4, FYB2, FZD10, GABBR2, GABRA3, GABRA5, GABRB2, GABRB3, GABRD, GABRE, GABRG2, GABRG3, GABRP, GABRQ, GAD1, GALNT13, GALNT17, GATA3, GATA4, GATA5, GBP4, GBP6, GBP7, GCOM1, GDF1, GDF10, GDF6, GDPD2, GJA3, GJA8, GJB4, GJB5, GJB6, GJC1, GLB1L3, GLP2R, GLRA2, GLT1D1, GNAO1, GNG4, GOLT1A, GPC5, GPR150, GPR156, GPR158, GPR15LG, GPR174, GPR176, GPR19, GPR4, GPR61, GPR87, GPR88, GPRC5A, GPX2, GREM1, GRHL2, GRIA4, GRID1, GRIK1, GRIK3, GRIK5, GRIN2A, GRIN2B, GRM4, GSC, GSDMC, GSG1, GSTA1, GSTA2, GTSE1, GTSF1L, GUCA1A, GUCA1C, GZMB, H2BC9, H3C10, HAPLN1, HAPLN3, HBQ1, HCN2, HCN4, HECW2, HHIPL2, HJURP, HLA-DOB, HMGCS2, HOPX, HOXA11, HOXA13, HOXB13, HOXC13, HOXD10, HOXD11, HOXD13, HOXD3, HPCAL4, HPR, HRH2, HS3ST2, HS3ST3B1, HS6ST2, HSD17B2, HTR1F, HTR2C, HTR3A, HTR6, HTRA3, HTRA4, IBSP, ICOS, IFITM1, IFNG, IGDCC3, IGF2, IGF2BP3, IGFBP2, IGFBP3, IGFBPL1, IGFL1, IGFL2, IGLON5, IL13RA2, IL15RA, IL17B, IL1R2, IL20RB, IL21R, IL27, IL40, IL6, INA, INHBA, INSC, INSM1, INSYN2B, IQGAP3, IRS4, IRX1, IRX2, ISL1, ISL2, ISLR2, ISM2, ITGAD, IVL, JAKMIP1, JAKMIP3, JPH3, KASH5, KCND2, KCNG1, KCNH7, KCNIP1, KCNJ1, KCNK12, KCNK3, KCNK9, KCNN3, KCNQ2, KCNQ4, KCTD15, KCTD8, KDR, KIAA0319, KIF11, KIF14, KIF15, KIF18A, KIF18B, KIF1A, KIF20A, KIF25, KIF26A, KIF2C, KIF4A, KIFC1, KIR2DL4, KISS1, KISS1R, KLF14, KLHDC8A, KLHL1, KLK1, KLK11, KLK5, KLK6, KLK7, KLK8, KLRC1, KLRC3, KLRC4, KNG1, KNL1, KRT13, KRT15, KRT16, KRT20, KRT23, KRT24, KRT39, KRT6A, KRT6C, KRT83, KRTAP5-10, L1CAM, LAD1, LAG3, LAMP3, LANCL3, LEF1, LEFTY2, LGALS12, LGALS4, LGI2, LGI4, LHX1, LHX6, LINGO1, LMO1, LMX1B, LPAR4, LRCH2, LRFN2, LRFN5, LRP1B, LRP8, LRRC10B, LRRC15, LRRC4C, LRRC7, LRRTM1, LTA, LUZP2, LY6D, LYPD6, LYPD6B, LZTS1, MAGEA12, MAGEA3, MAGEA6, MAGEC1, MAGEC2, MAGEL2, MAP2, MAP7D2, MARCHF4, MAT1A, MCCD1, MCM10, MDFI, MDGA2, MECOM, MEGF11, MEOX1, MEOX2, MEP1A, MGAT5B, MIA, MKI67, MKX, MLLT11, MMP1, MMP10, MMP13, MMP16, MMP8, MMP9, MS4A1, MS4A10, MS4A15, MS4A8, MSI1, MSMB, MSX2, MT1G, MT1H, MT3, MTHFD2, MUC15, MYBL2, MYH11, MYH2, MYO18B, MYO3B, MYOCD, NALF1, NAT16, NCAPG, NCCRP1, NDC80, NDNF, NEB, NECTIN4, NEGR1, NEIL3, NEK2, NELL1, NELL2, NETO1, NETO2, NEU4, NEXMIF, NGF, NHLRC4, NIBAN3, NKAIN2, NKD1, NKX2-3, NKX2-5, NKX2-8, NKX3-2, NKX6-1, NLGN4X, NLGN4Y, NMNAT2, NOS1, NOTCH3, NOTUM, NPBWR1, NPHS2, NPTX1, NPTX2, NQO1, NR0B1, NR0B2, NR5A2, NRARP, NTN1, NTS, NUDT11, NUF2, NXF2, NXF3, NXPH2, NXPH4, OGN, OLAH, OLFM4, OLFML1, OMD, OPRK1, OTOA, OTOF, OTX1, OXGR1, P4HA3, PADI3, PAEP, PAGE5, PAK6, PANX2, PAPPA2, PAX5, PAX9, PBK, PCDH1, PCDH17, PCSK5, PCSK6, PCSK9, PDCD1, PDE10A, PDE1A, PDE1C, PDE3A, PDGFRL, PDX1, PDZD4, PGC, PGLYRP2, PHACTR3, PHEX, PI15, PI16, PIEZO2, PIF1, PITX1, PKD2L1, PLA2G2A, PLA2G2F, PLA2G4D, PLA2G4F, PLAC1, PLAC9, PLCB4, PLD5, PLEKHD1, PLEKHS1, PLPPR3, PLXNB3, PMAIP1, PMCH, PODXL, POU2AF1, POU4F1, PPP1R1B, PPP2R2B, PPP2R2C, PREX2, PRIMA1, PRKCG, PROM2, PRR11, PRR16, PRR35, PRRX1, PRRX2, PRSS1, PRSS22, PRSS3, PRSS33, PRSS35, PRTN3, PSAT1, PSCA, PSG1, PSG4, PSG5, PSG8, PSG9, PTCHD1, PTGFR, PTHLH, PTPN5, PTPRQ, PTTG1, PVALB, PXDNL, PYCR1, PYDC1, PYY, RAB27B, RAET1E, RAPGEF4, RASD1, RASD2, RASGRF2, RASL11B, RBBP8NL, RCAN2, RD3, REG1A, REG1B, REG3A, REG4, REN, RFX4, RGS6, RHBG, RHCG, RHOV, RIMBP2, RIMS1, RIPPLY3, RRM2, RSPO3, RTBDN, RTL1, RTL9, RYR2, S100A5, S100A7, SACK1A, SACK1B, SACK1D, SACK1E, SALL4, SAMD5, SAPCD2, SBSN, SCG2, SCGB1C1, SCN10A, SCN2B, SCN9A, SCNN1B, SCNN1G, SCRT1, SCTR, SCUBE3, SERPINA7, SERPINB3, SERPINB4, SERPINB5, SERTM1, SFN, SFRP1, SFTPB, SFTPC, SGO1, SH2D2A, SH3TC2, SHISA3, SHISA6, SHISAL1, SHOX2, SIM2, SIT1, SIX1, SIX4, SKA1, SLAMF9, SLC13A5, SLC14A2, SLC16A5, SLC19A3, SLC22A6, SLC22A8, SLC27A6, SLC2A1, SLC30A3, SLC35F1, SLC36A2, SLC38A3, SLC38A4, SLC39A2, SLC4A1, SLC4A9, SLC52A3, SLC5A7, SLC6A11, SLC6A14, SLC6A15, SLC6A17, SLC6A3, SLC7A10, SLC7A11, SLC7A13, SLC7A14, SLC7A2, SLC8A3, SLC9A2, SLC9A4, SLCO1B3, SLITRK2, SLITRK6, SMIM43, SMPX, SNCG, SNX31, SORCS1, SORCS2, SORCS3, SOSTDC1, SOX11, SPATA21, SPDEF, SPIB, SPINK1, SPINK2, SPOCD1, SPRED3, SPRR1A, SPTSSB, SQLE, SRD5A2, SRL, SRPX, SRPX2, SSC4D, SST, ST8SIA1, STAB2, STAC2, STC1, STC2, STK32A, STMN2, STOX1, STRA6, STYK1, SUCNR1, SULT1E1, SUSD5, SYCE1, SYCE2, SYT1, SYT7, SYT8, SYTL5, TBX1, TBX18, TBX2, TBX4, TCN1, TDRD1, TENM2, TENM4, TEX15, TEX19, TFAP2A, TFAP2B, TFAP2C, TFF1, TFF3, TGM5, THRSP, THSD7B, THY1, TICRR, TIGIT, TINCR, TKTL1, TLCD3B, TLE6, TMEM132B, TMEM158, TMEM200C, TMEM233, TMEM40, TMEM45B, TMEM59L, TMOD1, TMPRSS15, TMPRSS4, TMSB15A, TNFRSF13B, TNFRSF13C, TNFRSF9, TNMD, TNNC1, TNNT1, TNNT3, TNR, TNS4, TOP2A, TOX2, TP53AIP1, TP53TG3B, TPSG1, TPTE, TPX2, TRAT1, TRIB3, TRIM31, TRIM58, TROAP, TRPC3, TRPC6, TRPM5, TRPV3, TRPV6, TSPAN5, TSPAN8, TTC24, TTK, TUBA3E, TUBAL3, TWIST1, TWIST2, TYRO3, UBD, UBE2C, UCHL1, UCN2, UGT1A1, UGT1A10, UGT1A3, UGT1A4, UGT1A5, UGT1A7, UGT1A8, UGT2B11, UGT3A1, UGT3A2, ULBP1, UMOD, UNC13C, UNC5B, UNC5C, UPK1A, UPK2, UPK3A, UPP2, VAT1L, VCX, VEGFA, VGF, VGLL3, VIP, VIT, VTN, VWA5B1, WNK3, WNT10A, WNT3A, WNT5B, WSCD2, XCL2, XK, ZBED2, ZFR2, ZG16B, ZIC2, ZIC3, ZIC5, ZMAT4, ZNF488, ZNF521, ZNF536, ZNF648, ZNF683, ZNF695, ZNF98, ZP1, ZSCAN4
